Source: Rummagene, which extracts columns of genes from supplementary tables. Genes are given as human symbols even where the study used another organism, and not in the table's order.

Genes (10): AKT1, AR, BAX, BCL2, CASP3, JUN, PIK3CG, PTGS1, PTGS2, TNF
Column: ECAM2021-6657521.nxml--Target
Caption: TNF, JUN, BCL2, CASP3, PIK3CG, AR, and BAX were also relatively important regulatory targets (**Table 4**)  SDSZT main active component target network node characterization parametersPTGS2AKT1PTGS1TNFJUNBCL2CASP3PIK3CGARBAX

Paper: PMC8012120
